Paper: PMC8543824 (part 1 of 2)
Gene lists read by software from the paper's tables and supplementary files (Rummagene). Names were converted to human gene symbols, whatever the organism studied; row order is not kept.

Column: 12859_2021_4400_MOESM4_ESM.xlsx-BRCA-Gene_Symbol; 12859_2021_4400_MOESM4_ESM.xlsx-COAD-Gene_Symbol
Caption: ranked genes were considered as cancer relevant genes and were summarized in Additional files **4**  Additional file 4. Table S4. Top genes in the 985 pathogenetic cancer transcripts
Genes (60): ANK1, ASPSCR1, ATF1, ATP2B3, BCLAF1, BCR, BIRC6, BLM, CCDC6, CCNC, CCND1, CCNE1, CCR4, CDKN2A, CHCHD7, DCC, DNMT3A, EBF1, ECT2L, EML4, EWSR1, FGFR3, FOXO4, FOXP1, GMPS, GPC5, HIF1A, HRAS, HSP90AA1, ITK, KDR, LEF1, LIFR, MAFB, MITF, MUC4, MYH11, MYOD1, NCOA4, PAFAH1B2, PALB2, PAX3, PMS2, PPFIBP1, PRDM2, PRKCB, PTPRB, RALGDS, REL, RNF213, SF3B1, STAT3, TCF3, TERT, TMPRSS2, TP53, TSC2, WWTR1, ZCCHC8, ZMYM3

Column: 12859_2021_4400_MOESM4_ESM.xlsx-KIRC-Gene_Symbol
Caption: ranked genes were considered as cancer relevant genes and were summarized in Additional files **4**  Additional file 4. Table S4. Top genes in the 985 pathogenetic cancer transcripts
Genes (72): ACVR2A, BCL2, BLM, BRAF, BRCA1, CASP9, CBFB, CCNC, CHCHD7, CHIC2, CSF1R, CSMD3, CTCF, DNM2, DNMT3A, EGFR, EPHA7, ERC1, FANCE, FAS, FOXL2, FOXP1, GATA2, GMPS, HEY1, HMGA2, IL7R, ITK, JAK2, JAK3, KCNJ5, KLK2, KMT2D, KNSTRN, MLF1, MLLT10, MRTFA, MSH6, MSI2, MUC1, MUC16, NCOR1, NDRG1, NF2, NFIB, NOTCH1, NR4A3, NSD3, NT5C2, PER1, PIK3R1, PMS2, PRKAR1A, PTK6, RNF213, RSPO2, S100A7, SDHB, SDHD, SYK, TCF12, TET2, TFG, TP53, TPR, TSC1, USP6, WAS, WNK2, WWTR1, XPC, ZNF521

Column: 12859_2021_4400_MOESM4_ESM.xlsx-LUAD-Gene_Symbol
Caption: ranked genes were considered as cancer relevant genes and were summarized in Additional files **4**  Additional file 4. Table S4. Top genes in the 985 pathogenetic cancer transcripts
Genes (73): ANK1, APOBEC3B, ARHGEF10L, ATP2B3, BCL2L12, BCL9, BCLAF1, BCORL1, BIRC3, BRCA1, CARS1, CBFB, CCDC6, CCNC, CCND3, CCNE1, CD74, CHIC2, CLIP1, CLTC, CXCR4, DCAF12L2, DCC, DICER1, ELF4, ELK4, ELL, ERC1, FANCE, FAT3, FHIT, FOXO1, FOXP1, GATA2, HOXA9, HRAS, KCNJ5, KDM5C, KDSR, LCP1, LRIG3, MAFB, MAP2K2, MLLT10, MLLT3, MYO5A, NKX2-1, NPM1, NRG1, NTRK3, NUP98, NUTM1, PALB2, PCBP1, PER1, PLAG1, PLCG1, PMS2, PRKCB, PTK6, PTPRC, PTPRD, PWWP2A, RECQL4, RHOA, S100A7, SH3GL1, SMARCE1, TET2, TP63, ZCCHC8, ZEB1, ZNF521

Column: 12859_2021_4400_MOESM4_ESM.xlsx-PRAD-Gene_Symbol
Caption: ranked genes were considered as cancer relevant genes and were summarized in Additional files **4**  Additional file 4. Table S4. Top genes in the 985 pathogenetic cancer transcripts
Genes (79): AKT2, ALDH2, ANK1, ARHGAP5, ARNT, ASPSCR1, ATF1, BCL11A, BCL2L12, BIRC3, BMP5, CALR, CAMTA1, CCDC6, CCND1, CCR7, CD28, CD74, CDK12, CREB3L1, CSMD3, CTNND2, CUX1, CYP2C8, EIF3E, EIF4A2, EP300, ETV4, ETV6, FANCE, FHIT, FOXP1, FUS, GATA2, GPC5, HRAS, IKZF1, JAZF1, KCNJ5, KNSTRN, LRIG3, MAFB, MAP3K13, MGMT, MITF, MLF1, MLLT11, MSH6, MSI2, NBEA, NCOR1, NCOR2, NDRG1, NKX2-1, NR4A3, NTRK3, NUTM1, OMD, PLEKHM1, PML, PPARG, PREX2, PRPF40B, PWWP2A, RAC1, RAD51B, RB1, RHOA, RSPO2, S100A7, SBDS, SETBP1, SMARCA4, SMARCD1, TCF12, TSC1, TSC2, ZCCHC8, ZNF521

Column: 12859_2021_4400_MOESM4_ESM.xlsx-UCEC-Gene_Symbol
Caption: ranked genes were considered as cancer relevant genes and were summarized in Additional files **4**  Additional file 4. Table S4. Top genes in the 985 pathogenetic cancer transcripts
Genes (69): ALK, ANK1, ASPSCR1, ASXL1, ATF1, BCLAF1, BCORL1, BIRC6, BLM, CCDC6, CCNE1, CD74, CHCHD7, CHIC2, DCC, DNM2, ELK4, ERBB3, ESR1, ETV4, FAM135B, FANCE, FOXP1, GMPS, GPC5, HOXD11, KDM5C, KDR, KIT, LIFR, LYL1, MAF, MDM2, MITF, MLF1, MLLT3, MN1, MSH6, MYH9, MYO5A, NPM1, NTRK3, PAFAH1B2, PAX3, PAX5, PLAG1, PLCG1, PML, PMS2, PRDM2, PRKCB, PTPRD, RAD51B, REL, RUNX1T1, S100A7, SF3B1, SMC1A, SSX1, STAT3, TCF3, TERT, TLX1, TPM3, VHL, WNK2, ZCCHC8, ZNF479, ZNF521

Column: 12859_2021_4400_MOESM3_ESM.csv--Table_S3_The_additional_985_transcripts_selected_for_novel_cancer_relevant_gene_discovery
Caption: is a mutation catalogue with comprehensive mutation information curated from about 542,000 tumor samples [**3**]  Additional file 3. Table S3. 985 additional transcripts selected for analyses using multimodal logistic regression
Genes (950): ABCB7, ABCC9, ABHD13, ACO1, ACSL4, ACTC1, ACTR2, ACTRT1, ADAD1, ADAM23, ADAMTS20, ADARB1, ADCY1, ADD3, ADGRB1, ADGRB2, ADGRG2, ADGRL3, ADRA2A, AFDN, AFF2, AFG3L2, AGPS, AGTPBP1, AK2, AKAP4, AKR1D1, ALAS2, ALB, ALG13, ALOX12B, AMFR, AMOT, ANHX, ANKRD13C, ANKRD17, ANKRD50, ANKS1B, ANO10, ANO3, AP3B2, APP, AQR, ARF1, ARFGEF1, ARHGAP17, ARHGAP32, ARHGAP33, ARHGAP35, ARHGAP36, ARHGEF6, ARHGEF9, ARID5B, ARMCX2, ARMCX4, ARMCX5, ASAP3, ASB5, ASTN2, ATAD2B, ATE1, ATF2, ATP13A3, ATP1A2, ATP1A3, ATP2B2, ATP2C1, ATP8A2, ATP9A, ATXN2, ATXN2L, BAHCC1, BCL2L11, BCL6B, BEND5, BID, BMF, BMP7, BMX, BNC2, BRCC3, BRINP3, BRS3, BTAF1, BZW1, C16orf95, C1QTNF2, C2orf78, C8orf89, CA8, CACNG7, CADPS, CALCRL, CAMKK2, CAMSAP1, CAMSAP2, CASD1, CASK, CBLN2, CBLN4, CCDC144A, CCDC160, CCDC28B, CCDC39, CCDC40, CCDC43, CCDC73, CCDC88A, CCNB3, CDC27, CDH18, CDH6, CDH8, CDK17, CDK19, CDKL2, CDX4, CELSR2, CENATAC, CENPI, CEP290, CEP76, CHD3, CHD7, CHERP, CHM, CHRM2, CHRM3, CKAP5, CLCN3, CLCN4, CLCN5, CLDN10, CLDN25, CLDN5, CLIC2, CLVS2, CNOT6, CNR1, CNTN6, COA8, COL25A1, COL8A2, COPA, COPB1, COPS2, CPEB2, CPNE2, CPNE4, CPNE8, CPSF2, CRB1, CRYBG3, CSDE1, CSMD1, CSNK1G3, CSTF2, CSTF2T, CTAGE8, CTNNBL1, CTR9, CUL4B, CUL5, CXXC1, CYB561A3, CYP2J2, CYRIA, CYTH2, DAAM1, DAAM2, DACH2, DACT2, DCAF1, DCAF4L2, DCAF8L1, DCT, DCUN1D1, DCX, DDB1, DDX46, DENND4A, DEPDC1B, DET1, DGKA, DGKB, DGKI, DHX15, DHX40, DHX9, DIAPH2, DIP2B, DIXDC1, DKC1, DLG2, DLG4, DNAJA2, DNAJC6, DNER, DNM1L, DOCK10, DOCK11, DOCK2, DOCK3, DOCK7, DOP1A, DPP4, DYM, DYNC1H1, DYNC1I2, DYRK1A, E2F4, E2F5, EDIL3, EEF2, EIF2B3, EIF3K, EIF4A3, EIF5A, EMC2, EML6, EMSY, ENO4, EP400, EPHA4, EPHA6, ERICH2, ERVV-1, ERVV-2, ESRP1, ESRRG, ETV3, EVI5L, EXOC2, EYA1, EZHIP, FAAH2, FAM110B, FAM199X, FAM20B, FAP, FAR1, FBN1, FBXL3, FBXL7, FCGR1A, FCHO2, FEM1C, FERRY3, FGD1, FHL1, FIGN, FLNC, FMR1, FOXD4L3, FOXD4L4, FOXG1, FRMD4A, FRMPD4, FRYL, FUNDC1, FXR1, FZD10, FZR1, GABRA2, GABRA3, GABRB1, GABRB2, GABRB3, GABRG1, GABRG3, GAGE12J, GALNT13, GALNTL6, GANC, GDI1, GIT1, GJA8, GK, GLRA2, GLRA3, GNPDA2, GNPTAB, GP6, GPAT4, GPC2, GPKOW, GPM6A, GPR149, GPR155, GRAMD1C, GRIA2, GRIA3, GRIA4, GRIK1, GRIK5, GRIN2B, GRIN2D, GRK3, GRM2, GRM4, GRM5, GSK3A, GSK3B, GSPT2, GSTCD, GUCY1A1, GUCY1A2, GXYLT1, H2AZ2, H3C12, H3C3, HABP4, HADHA, HADHB, HAS2, HCFC2, HCN1, HDAC4, HDAC6, HDAC9, HECA, HECTD2, HECTD4, HECW2, HELLS, HEMGN, HERC2, HERC4, HHIP, HIKESHI, HIPK1, HIPK3, HMGCR, HNRNPD, HNRNPH2, HNRNPM, HNRNPR, HNRNPU, HSD11B1, HSPA13, HSPBP1, HSPH1, HTATSF1, HTR1E, HTR1F, HTR3A, HUWE1, HYCC2, IDE, IDH3G, IDS, IFNG, IGF2BP1, IGSF1, IGSF9B, IL13RA1, IL1RAPL1, IL1RAPL2, IL21, IL2RG, ING5, INPP4B, INPPL1, INTS1, INTS6L, INTU, IPO11, IQSEC2, IRF2, IRX1, ISCU, ITCH, ITFG1, ITGAD, ITGB3BP, ITPR1, ITPR2, IVNS1ABP, JAKMIP1, JAKMIP2, JPH3, KALRN, KBTBD6, KCMF1, KCNB2, KCNC2, KCND2, KCNH4, KCNH7, KCNJ2, KCNJ3, KCNJ4, KCNK2, KCNK9, KCNMA1, KCNN2, KCNN3, KCNQ1, KCNT2, KCTD8, KHDRBS1, KIF11, KIF1A, KIF21A, KIF21B, KIF3A, KIF5A, KIF5C, KIRREL1, KLHL1, KLHL15, KLHL4, KLRF2, L1CAM, LAS1L, LHX9, LIG1, LILRB2, LIN7A, LIN7B, LINGO1, LINGO2, LMAN2L, LMBRD2, LONRF3, LPCAT4, LRCH2, LRFN5, LRRC4C, LRRC7, LRRTM2, LRRTM3, LRRTM4, LSAMP, LYPD8, LYST, MAGEB1, MAGEB4, MAGED1, MAGED2, MAGI2, MAP2K5, MAP3K11, MAP3K2, MAP3K7, MAT2B, MBD5, MBNL1, MBNL3, MBTPS1, MBTPS2, MCF2, MED11, MED13, MED13L, MED14, MED15, MED25, MEI4, MESP2, METAP1, METTL14, MEX3B, MFHAS1, MGAT4D, MGAT5, MID1, MINDY3, MIPOL1, MKRN3, MMD, MMP16, MOSPD1, MPPED2, MRE11, MRM1, MSANTD4, MTCL3, MTM1, MTMR1, MTREX, MUC22, MUC5AC, MYCBP2, MYH10, MYH2, MYH7, MYO15B, MZT1, NBPF8, NCDN, NCK2, NCKAP1, NCSTN, NDNF, NDST1, NDST3, NDST4, NDUFA11, NEO1, NEUROD6, NEXMIF, NFRKB, NIBAN2, NIPA1, NKRF, NLGN1, NLK, NLRP10, NLRP3, NOL4, NOL9, NOMO2, NOMO3, NOVA1, NPLOC4, NR1D1, NR1H3, NR2E1, NR2F1, NRXN1, NRXN3, NSUN6, NTF4, NTNG1, NTRK2, NUCKS1, NUDT7, NXPH1, NXPH2, OBI1, OCRL, OFD1, OGT, OLFM1, OPN5, OPRK1, OR11H1, OR1C1, OR1L6, OSBPL8, OSR2, OTUD4, P2RX1, P2RY14, PABPC5, PACS1, PAGE4, PAK3, PALM2AKAP2, PAPOLA, PAPOLG, PAPPA2, PARG, PARP11, PAX6, PAXBP1, PBDC1, PCDH10, PCDH11X, PCDH17, PCDH18, PCDH19, PCDH9, PCDHA6, PCDHGA5, PDE10A, PDE1A, PDE3B, PDE4D, PDK3, PDP2, PDS5B, PDZD7, PDZRN4, PEX5L, PFKFB1, PGAP4, PGK1, PHEX, PHF2, PHF20L1, PHF8, PHKA1, PHKA2, PHTF2, PIAS1, PID1, PIK3R4, PINLYP, PLCB1, PLK3, PLPPR4, PLPPR5, PLRG1, PLS3, PLSCR2, PLSCR3, PNISR, PNLIP, POLA1, POLR2B, POR, POTEG, POU2F2, POU3F4, POU4F1, PP2D1, PPFIA2, PPIL4, PPP1CB, PPP1R12C, PPP1R21, PPP2R2B, PPP2R5E, PPP3CB, PRAMEF8, PRICKLE3, PRKCG, PRMT8, PROS1, PROX1, PRPF19, PRPF31, PRPS1, PRR36, PSMA1, PSMA7, PSMC4, PSMC6, PSMD1, PTBP2, PTCHD1, PTOV1, PWWP3B, PXDN, PYGM, RAB6B, RABGAP1, RABGGTB, RACGAP1, RAD50, RAD51, RAD54L2, RADX, RALGAPB, RALGPS2, RALYL, RANBP6, RAPGEF2, RAPGEF4, RASA1, RASAL2, RASGRP1, RASSF2, RB1CC1, RBBP6, RBCK1, RBM25, RBM26, RBM27, RBM41, RBMS3, RBPJ, RC3H2, RCOR2, RFC2, RFC3, RFC5, RGS22, RHOBTB2, RIMS1, RIMS2, RMND5B, RNF128, RNF20, RNF224, RNF38, ROBO1, ROCK1, RORA, RPIA, RPL10L, RPP25L, RPRD1A, RPS24, RPS6KA5, RPS7, RRAGB, RRAGC, RSRC1, RTN4, RTRAF, RUFY2, RXFP1, RXFP3, RXRG, RYR1, RYR2, SAMD4B, SAMTOR, SATB2, SCAND3, SCML2, SCN8A, SEC31A, SEMA5A, SEMA6B, SEPHS1, SESTD1, SETD7, SFMBT2, SFXN4, SGCZ, SGSM1, SH3YL1, SHPRH, SIAH1, SIN3A, SKOR1, SKOR2, SKP2, SLC12A4, SLC17A6, SLC17A8, SLC32A1, SLC44A5, SLC4A10, SLC4A8, SLC6A11, SLC6A14, SLC6A3, SLC71A1, SLC8A1, SLC8A2, SLC8A3, SLC9A6, SLC9A7, SLITRK1, SLITRK2, SLITRK3, SLITRK4, SLITRK5, SLTM, SMAD5, SMARCA1, SMARCA2, SMARCA5, SMC2, SMG1, SMIM10, SMPD4, SMS, SMTNL2, SNTG1, SNX13, SORCS1, SOS1, SOX5, SOX6, SP4, SPANXN5, SPATA31A1, SPATA31A3, SPATA31D1, SPATS2, SPIRE1, SPRN, SPTAN1, SPTBN1, SRP19, SSBP1, ST18, ST7, STARD13, STARD4, STAT1, STEEP1, STIM2, STK26, STK3, STRIP1, STT3A, STXBP1, SUDS3, SUV39H1, SUV39H2, SV2A, SVOP, SYCP2, SYCP3, SYVN1, SZT2, TAB2, TAB3, TAF1, TAF4, TAGAP, TAGLN, TANC2, TAOK1, TBC1D19, TBC1D23, TBC1D26, TBC1D8B, TBX22, TBX5, TCAF1, TCERG1, TCF4, TCP1, TDRD1, TENM1, TENM2, TENM3, TENM4, TENT2, TEX10, TEX13A, TEX13C, TEX36, TFAP2B, TFDP1, THOC2, TIAL1, TIE1, TIMCC, TIMM17B, TLCD3B, TLE1, TLK1, TLK2, TM9SF2, TM9SF3, TMEM121, TMEM144, TMEM185B, TMEM191B, TMEM239, TMEM62, TMEM65, TNFRSF6B, TNNT3, TNPO3, TRHDE, TRIM3, TRIO, TRIP12, TRPC3, TRPC5, TSGA10, TSHZ3, TSPAN14, TSPAN7, TSPYL2, TSR1, TTC7B, TTK, TUBA1A, TUBA4A, TUBB3, TUBB4A, TWF1, TXNL1, U2SURP, UACA, UBE2D3, UBE2E3, UBE3A, UBQLN2, UCHL5, UFL1, UNC13C, UNC5D, UNC80, UNKL, UPF3B, UPRT, USP25, USP27X, USP32, USP33, USP9X, VBP1, VPS35, VWC2L, WDFY3, WDR13, WDR26, WDR5, WDR7, WDR97, WDTC1, WIZ, WNK3, WNT7B, WWC3, WWP1, XPNPEP2, XPO6, XPO7, XPOT, ZBED1, ZBED6, ZBTB41, ZC3H12B, ZC3H18, ZC4H2, ZDHHC9, ZEB2, ZFHX4, ZFP82, ZFP92, ZFX, ZIC1, ZIC3, ZMYM2, ZNF136, ZNF138, ZNF148, ZNF157, ZNF182, ZNF197, ZNF26, ZNF275, ZNF280C, ZNF300, ZNF322, ZNF326, ZNF383, ZNF385D, ZNF420, ZNF449, ZNF483, ZNF507, ZNF536, ZNF557, ZNF558, ZNF560, ZNF564, ZNF569, ZNF570, ZNF649, ZNF709, ZNF711, ZNF713, ZNF729, ZNF827, ZNF84, ZSWIM6

Column: 12859_2021_Article_4400.nxml--985_transcripts
Caption: identified cancer relevant genes that have not been previously explored for breast cancer (Table **5**)  The top 20 genes relevant genes with breast cancer derived from the 985 pathogenetic transcripts and the 1970 transcriptsCancerCASP8PALB2RXFP3DOCK2ANK1ADAM23ITKTCF3CCNE1FOXP1ABHD13SPATA31A3XPO6FRYLRFC5SDHAF2POU4F1PICALMLEF1
Genes (19): BLM, CCDC6, CCNC, CCNE1, EBF1, FOXO4, FOXP1, GMPS, LEF1, LIFR, MITF, MUC4, PAFAH1B2, PALB2, PPFIBP1, TCF3, TERT, TP53, ZCCHC8

Column: 12859_2021_Article_4400.nxml--1970_transcripts
Genes (19): APC, ARID1A, CDH1, CHD2, CHD4, CNBD1, GATA3, HLA-A, KMT2C, KMT2D, KRAS, MAP3K1, MSH6, NRAS, PIK3CA, PPP2R1A, RNF213, RUNX1, TBX3

Column: 12859_2021_Article_4400.nxml--Unnamed_2
Genes (18): ADAM23, AMOT, BLM, CCDC6, CCNE1, CPEB2, FOXP1, IL21, ITK, LEF1, NCOA4, PAFAH1B2, PALB2, SPATA31A3, SPATA31D1, TCF3, TERT, ZNF507

Column: 12859_2021_Article_4400.nxml--Unnamed_3
Genes (19): ABHD13, ADAM23, ANK1, CASP8, CCNE1, DOCK2, FOXP1, FRYL, ITK, LEF1, PALB2, PICALM, POU4F1, RFC5, RXFP3, SDHAF2, SPATA31A3, TCF3, XPO6

Column: 12859_2021_4400_MOESM6_ESM.xlsx-GBM-Table_S6_The_top_genes_appeared_in_the_analysis_of_using_1970_pathogenetic_transcripts_raw_cancer_sequences_as_inputs
Caption: Additional file 6. Table S6. Top genes of the 1970 pathogenetic cancer transcripts
Genes (40): ADAM23, AFG3L2, ATXN2, BCLAF1, BMF, BMP7, BRCA1, CCDC39, CCDC6, CDK4, DCAF12L2, DPP4, FLI1, GALNT13, GATA1, GPC5, HECA, HUWE1, KDR, LINGO2, MLLT10, MLLT3, MPPED2, MSI2, MYH7, NCK2, NLGN1, NUP98, OR1C1, PAFAH1B2, PLEKHM1, PTPRB, RBM27, RUNX1T1, SBDS, SLC12A4, TRAF7, UNC13C, VPS35, XPO6

Column: 12859_2021_4400_MOESM6_ESM.xlsx-BRCA-Gene_Symbol
Caption: Additional file 6. Table S6. Top genes of the 1970 pathogenetic cancer transcripts
Genes (44): ADAM23, BLM, CALCRL, CBLN4, CCNE1, CDKN2A, CHD3, CHM, CXXC1, DNMT3A, EEF2, EIF3K, EML4, ERVV-1, FOXO4, FOXP1, GDI1, GMPS, GPC5, GUCY1A2, HIPK1, IGF2BP1, IL21, KDR, LEF1, LIFR, MYB, NCOA4, NR4A3, PAFAH1B2, PALB2, PMS2, POU4F1, POU5F1, PPFIBP1, PRKCB, RBM25, SPATA31A3, SPATA31D1, STAT3, TCF3, TERT, XPO6, ZCCHC8

Column: 12859_2021_4400_MOESM6_ESM.xlsx-COAD-Gene_Symbol
Caption: Additional file 6. Table S6. Top genes of the 1970 pathogenetic cancer transcripts
Genes (42): ARHGAP17, ASXL1, BAHCC1, BMP7, BNC2, BUB1B, CCNB3, CDKN2A, CEP290, CLCN5, CSTF2, CXCR4, EBF1, ETV3, FOXO4, GABRG1, HCN1, HEY1, KDR, LIFR, MAP2K4, MAP3K2, MED14, MED25, NCOA4, NFIB, NRG1, OPRK1, PAFAH1B2, PLEKHM1, RB1, SPATA31A3, TCF3, TEX13A, TP63, TPM3, TPR, TSC2, TUBA4A, UFL1, ZFP82, ZNF729

Column: 12859_2021_4400_MOESM6_ESM.xlsx-KIRC-Gene_Symbol
Caption: Additional file 6. Table S6. Top genes of the 1970 pathogenetic cancer transcripts
Genes (51): BLM, BRAF, BRCA1, CASP9, CBFB, CCDC40, CDH6, CHCHD7, CSTF2, DNM2, DNMT3A, EBF1, EIF5A, ERC1, ERCC2, ERVV-1, FAR1, GUCY1A1, HEY1, IQSEC2, KLHL4, KMT2D, LIG1, LSAMP, MAGEB1, MED15, MGAT4D, MLF1, MSH6, MUC16, MUC5AC, MYH10, NOMO2, NOTCH1, NT5C2, PHEX, PINLYP, PMS2, SLC32A1, SPATA31A3, SPATA31D1, TCF12, TEX13A, TP53, TPR, TRIP11, TSPAN14, WWTR1, XPC, ZFHX4, ZNF729

Column: 12859_2021_4400_MOESM6_ESM.xlsx-LUAD-Gene_Symbol
Caption: Additional file 6. Table S6. Top genes of the 1970 pathogenetic cancer transcripts
Genes (47): ADAM23, ADGRL3, AFG3L2, ATP2B3, ATXN2, BCLAF1, BEND5, BMF, BRCA1, BRCC3, CAMKK2, CARS1, CCDC6, CD74, CXCR4, DCAF12L2, DGKB, DIP2B, DNER, EIF3K, EIF5A, FOXD4L3, GAS7, INTS1, ITGB3BP, KLHL4, LRCH2, MAFB, MECOM, MLLT10, MLLT3, MYCBP2, MYH7, NPM1, NUP98, PALB2, PLCG1, PMS2, PPARG, PTPRC, SMARCE1, STARD13, TUBA1A, UACA, UFL1, WDR13, ZNF483

Column: 12859_2021_4400_MOESM6_ESM.xlsx-PRAD-Gene_Symbol
Caption: Additional file 6. Table S6. Top genes of the 1970 pathogenetic cancer transcripts
Genes (47): ALDH2, ASPSCR1, ASXL1, BCL3, BEND5, BMP7, CAMSAP1, CCDC144A, CCDC40, CD74, CNOT3, CUL5, DPP4, ENO4, ETV6, EXT2, FOXD4L3, FOXP1, FRMD4A, FUS, GRIA4, GSPT2, LIN7B, LRCH2, LRIG3, MAFB, MAGEB1, MAGEB4, MYCBP2, NCK2, NF2, NR4A3, PHEX, PLEKHM1, PPARG, RAD51B, RB1, RBM27, SLC12A4, SPANXN5, TNFAIP3, TSC1, TSC2, UPRT, VPS35, ZCCHC8, ZFHX4

Column: 12859_2021_4400_MOESM6_ESM.xlsx-UCEC-Gene_Symbol
Caption: Additional file 6. Table S6. Top genes of the 1970 pathogenetic cancer transcripts
Genes (54): ALK, ARMCX5, ASB5, ASXL1, ATF1, BAZ1A, BCLAF1, BIRC6, BLM, CALCRL, CBLN4, CCNE1, CD74, CHM, CXXC1, DNAJC6, DNMT3A, EEF2, FAM135B, FAP, GMPS, GPC5, IFNG, IGF2BP1, ITGB3BP, KDR, KIF3A, LRFN5, MAP3K2, MLF1, MYH9, NDST4, NEXMIF, NTRK3, PAX3, PAX5, PLCG1, PML, PMS2, POU4F1, POU5F1, PTOV1, PTPRD, S100A7, SMARCA1, SMC1A, STAT3, TBC1D8B, TCF3, TEX13A, TUBB4A, USP32, ZNF521, ZNF570

Column: 12859_2021_4400_MOESM1_ESM.csv--Table_S1_719_genes_that_have_been_implicated_in_cancers_from_the_Catalogue_of_Somatic_Mutations_in_Cancer_COSMIC
Caption: features only from genes that have been implicated in cancers using a list of 7**1**  Additional file 1. Table S1. 719 known oncogenes used in our pilot study
Genes (712): A1CF, ABI1, ABL1, ABL2, ACKR3, ACSL3, ACSL6, ACVR1, ACVR2A, AFDN, AFF1, AFF3, AFF4, AKAP9, AKT1, AKT2, AKT3, ALDH2, ALK, AMER1, ANK1, APC, APOBEC3B, AR, ARAF, ARHGAP26, ARHGAP5, ARHGEF10, ARHGEF10L, ARHGEF12, ARID1A, ARID1B, ARID2, ARNT, ASPSCR1, ASXL1, ASXL2, ATF1, ATIC, ATM, ATP1A1, ATP2B3, ATR, ATRX, AXIN1, AXIN2, B2M, BAP1, BARD1, BAX, BAZ1A, BCL10, BCL11A, BCL11B, BCL2, BCL2L12, BCL3, BCL6, BCL7A, BCL9, BCL9L, BCLAF1, BCOR, BCORL1, BCR, BIRC3, BIRC6, BLM, BMP5, BMPR1A, BRAF, BRCA1, BRCA2, BRD3, BRD4, BRIP1, BTG1, BTK, BUB1B, CACNA1D, CALR, CAMTA1, CANT1, CARD11, CARS1, CASP3, CASP8, CASP9, CBFA2T3, CBFB, CBL, CBLB, CBLC, CCDC6, CCNB1IP1, CCNC, CCND1, CCND2, CCND3, CCNE1, CCR4, CCR7, CD209, CD274, CD28, CD74, CD79A, CD79B, CDC73, CDH1, CDH10, CDH11, CDH17, CDK12, CDK4, CDK6, CDKN1A, CDKN1B, CDKN2A, CDKN2C, CDX2, CEBPA, CEP43, CEP89, CHCHD7, CHD2, CHD4, CHEK2, CHIC2, CHST11, CIC, CIITA, CLIP1, CLP1, CLTC, CLTCL1, CNBD1, CNBP, CNOT3, CNTNAP2, CNTRL, COL1A1, COL2A1, COL3A1, COX6C, CPEB3, CREB1, CREB3L1, CREB3L2, CREBBP, CRLF2, CRNKL1, CRTC1, CRTC3, CSF1R, CSF3R, CSMD3, CTCF, CTNNA2, CTNNB1, CTNND1, CTNND2, CUL3, CUX1, CXCR4, CYLD, CYP2C8, CYSLTR2, DAXX, DCAF12L2, DCC, DCTN1, DDB2, DDIT3, DDR2, DDX10, DDX3X, DDX5, DDX6, DEK, DGCR8, DICER1, DNAJB1, DNM2, DNMT3A, DROSHA, EBF1, ECT2L, EED, EGFR, EIF1AX, EIF3E, EIF4A2, ELF3, ELF4, ELK4, ELL, ELN, EML4, EP300, EPAS1, EPHA3, EPHA7, EPS15, ERBB2, ERBB3, ERBB4, ERC1, ERCC2, ERCC3, ERCC4, ERCC5, ERG, ESR1, ETNK1, ETV1, ETV4, ETV5, ETV6, EWSR1, EXT1, EXT2, EZH2, EZR, FAM131B, FAM135B, FAM47C, FANCA, FANCC, FANCD2, FANCE, FANCF, FANCG, FAS, FAT1, FAT3, FAT4, FBLN2, FBXO11, FBXW7, FCGR2B, FCRL4, FEN1, FES, FEV, FGFR1, FGFR2, FGFR3, FGFR4, FH, FHIT, FIP1L1, FKBP9, FLCN, FLI1, FLNA, FLT3, FLT4, FNBP1, FOXA1, FOXL2, FOXO1, FOXO3, FOXO4, FOXP1, FOXR1, FSTL3, FUBP1, FUS, GAS7, GATA1, GATA2, GATA3, GLI1, GMPS, GNA11, GNAQ, GNAS, GOLGA5, GOPC, GPC3, GPC5, GPHN, GRIN2A, GRM3, H3-3A, H3-3B, H3C2, H4C9, HERPUD1, HEY1, HIF1A, HIP1, HLA-A, HLF, HMGA1, HMGA2, HNF1A, HNRNPA2B1, HOOK3, HOXA11, HOXA13, HOXA9, HOXC11, HOXC13, HOXD11, HOXD13, HRAS, HSP90AA1, HSP90AB1, ID3, IDH1, IDH2, IGF2BP2, IGH, IGK, IGL, IKBKB, IKZF1, IL2, IL21R, IL6ST, IL7R, IRF4, IRS4, ISX, ITGAV, ITK, JAK1, JAK2, JAK3, JAZF1, JUN, KAT6A, KAT6B, KAT7, KCNJ5, KDM5A, KDM5C, KDM6A, KDR, KDSR, KEAP1, KIAA1549, KIF5B, KIT, KLF4, KLF6, KLK2, KMT2A, KMT2C, KMT2D, KNL1, KNSTRN, KRAS, KTN1, LARP4B, LASP1, LCK, LCP1, LEF1, LEPROTL1, LHFPL6, LIFR, LMNA, LMO1, LMO2, LPP, LRIG3, LRP1B, LSM14A, LYL1, LZTR1, MAF, MAFB, MALT1, MAML2, MAP2K1, MAP2K2, MAP2K4, MAP3K1, MAP3K13, MAPK1, MAX, MB21D2, MDM2, MDM4, MECOM, MED12, MEN1, MET, MGMT, MITF, MLF1, MLH1, MLLT1, MLLT10, MLLT11, MLLT3, MLLT6, MN1, MNX1, MPL, MRTFA, MSH2, MSH6, MSI2, MSN, MTCP1, MTOR, MUC1, MUC16, MUC4, MUTYH, MYB, MYC, MYCL, MYCN, MYD88, MYH11, MYH9, MYO5A, MYOD1, N4BP2, NAB2, NACA, NBEA, NBN, NCKIPSD, NCOA1, NCOA2, NCOA4, NCOR1, NCOR2, NDRG1, NF1, NF2, NFATC2, NFE2L2, NFIB, NFKB2, NFKBIE, NIN, NKX2-1, NONO, NOTCH1, NOTCH2, NPM1, NR4A3, NRAS, NRG1, NSD1, NSD2, NSD3, NT5C2, NTHL1, NTRK1, NTRK3, NUMA1, NUP214, NUP98, NUTM1, NUTM2A, NUTM2B, OLIG2, OMD, P2RY8, PABPC1, PAFAH1B2, PALB2, PATZ1, PAX3, PAX5, PAX7, PAX8, PBRM1, PBX1, PCBP1, PCM1, PDCD1LG2, PDE4DIP, PDGFB, PDGFRA, PDGFRB, PER1, PHF6, PHOX2B, PICALM, PIERCE2, PIK3CA, PIK3CB, PIK3R1, PIM1, PLAG1, PLCG1, PML, PMS1, PMS2, POLD1, POLE, POLG, POLQ, POT1, POU2AF1, POU5F1, PPARG, PPFIBP1, PPM1D, PPP2R1A, PPP6C, PRCC, PRDM1, PRDM16, PRDM2, PREX2, PRF1, PRKACA, PRKAR1A, PRKCB, PRPF40B, PRRX1, PSIP1, PTCH1, PTEN, PTK6, PTPN11, PTPN13, PTPN6, PTPRB, PTPRC, PTPRD, PTPRK, PTPRT, PWWP2A, QKI, RABEP1, RAC1, RAD17, RAD21, RAD51B, RAF1, RALGDS, RANBP2, RAP1GDS1, RARA, RB1, RBM10, RBM15, RECQL4, REL, RET, RFWD3, RGPD3, RGS7, RHOA, RHOH, RMI2, RNF213, RNF43, ROBO2, ROS1, RPL10, RPL22, RPL5, RPN1, RSPO2, RSPO3, RUNX1, RUNX1T1, S100A7, SALL4, SBDS, SDC4, SDHA, SDHAF2, SDHB, SDHC, SDHD, SET, SETBP1, SETD1B, SETD2, SF3B1, SFPQ, SFRP4, SGK1, SH2B3, SH3GL1, SHTN1, SIRPA, SIX1, SIX2, SKI, SLC34A2, SLC45A3, SMAD2, SMAD3, SMAD4, SMARCA4, SMARCB1, SMARCD1, SMARCE1, SMC1A, SMO, SND1, SNX29, SOCS1, SOX2, SOX21, SPECC1, SPEN, SPOP, SRC, SRGAP3, SRSF2, SRSF3, SS18, SS18L1, SSX1, SSX2, SSX4, STAG1, STAG2, STAT3, STAT5B, STAT6, STIL, STK11, STRN, SUFU, SUZ12, SYK, TAF15, TAL1, TAL2, TBL1XR1, TBX3, TCEA1, TCF12, TCF3, TCF7L2, TCL1A, TEC, TENT5C, TERT, TET1, TET2, TFE3, TFEB, TFG, TFPT, TFRC, TGFBR2, THRAP3, TLX1, TLX3, TMEM127, TMPRSS2, TNC, TNFAIP3, TNFRSF14, TNFRSF17, TOP1, TP53, TP63, TPM3, TPM4, TPR, TRA, TRAF7, TRB, TRD, TRIM24, TRIM27, TRIM33, TRIP11, TRRAP, TSC1, TSC2, TSHR, U2AF1, UBR5, USP44, USP6, USP8, VAV1, VHL, VTI1A, WAS, WDCP, WIF1, WNK2, WRN, WT1, WWTR1, XPA, XPC, XPO1, YWHAE, ZBTB16, ZCCHC8, ZEB1, ZFHX3, ZMYM2, ZMYM3, ZNF331, ZNF384, ZNF429, ZNF479, ZNF521, ZNRF3, ZRSR2
